Paper: PMC4431870
Gene lists read by software from the paper's tables and supplementary files (Rummagene). Names were converted to human gene symbols, whatever the organism studied; row order is not kept.

Column: pone.0120995.s005.doc-0-Unnamed_0
Caption: of UACR or systolic blood pressure resulted in relevant inclusions of other novel biomarkers (**S1 Table**)  Impact of omitting variables from the model.(DOC)  Click here for additional data file
Genes (11): CCL2, CCN2, MMP1, MMP13, MMP2, MMP7, MMP8, NPHS2, SOST, TEK, TNFRSF1A
